Paper: PMC6946811
Gene lists read by software from the paper's tables and supplementary files (Rummagene). Names were converted to human gene symbols, whatever the organism studied; row order is not kept.

Column: 41514_2019_39_MOESM3_ESM.xlsx-summary_evidences-Unnamed_3
Caption: Supplementary Data 2
Genes (152): ABCA1, ABCA4, ABCA7, ACAD10, ACE, ACTR6, ADAMTS9, ADGRL3, ALDH1A2, APOC1, APOE, APOH, ARHGAP21, ARMS2, ASPM, B3GLCT, BEST1, C1D, C2, C3, C9, CCR2, CD34, CD46, CD63, CDH3, CETP, CFB, CFH, CFI, CIMIP1, CLIC5, CNGB3, CNN2, COL10A1, COL1A2, COL4A3, COL8A1, CST3, CTRB1, CTRB2, CX3CR1, DAPK3, DDR1, DGKI, DNAJC27, ELOVL4, ERCC6, EYS, F13B, FADS1, FADS2, FADS3, FBLN5, FBN2, FGD6, FGF13, FILIP1L, FKBPL, FRK, FSTL5, FUT3, GALNT17, GLI2, GLI3, GLIS3, HGS, HMCN1, HTRA1, ICAM3, IER3, IGFBP7, IMPG1, IMPG2, INHBB, KMT2E, LIPC, LPL, LRATD2, LSM5, MBL2, MBP, MCUB, MFF, MFSD8, MMP9, MSH5, MUC1, MYRIP, NALCN, NECTIN2, NELFE, NMRK2, NOA1, NOTCH4, NPLOC4, NT5DC1, OR7G3, OTOS, PCF11, PCSK6, PDE1C, PELI3, PILRA, PILRB, PLA2G12A, POLR2B, PON1, POSTN, PRDM1, PRLR, PROM1, PRPH2, RAB30, RAD51B, RASIP1, RDH5, REST, RHBDD1, RNF123, RORB, RP1L1, RREB1, SCPEP1, SKIC2, SLC16A8, SLC44A4, SOD2, SPEF2, SRPK2, SYN3, TDRP, TGFBR1, TIMP3, TLR3, TLR4, TMEM97, TNF, TNFRSF10A, TNXB, TOMM40, TRPC4, TRPM3, TSPAN10, TYR, VEGFA, VLDLR, VTN, WTAP, ZCWPW1, ZNF341, ZNF700

Column: 41514_2019_39_MOESM4_ESM.xlsx-Expression-Supplementary_Data_3_Gene_expression_for_144_AMD_risk_genes_in_ocular_tissues_neural_retina_and_RPE_choroid
Caption: Supplementary Data 3
Genes (141): ABCA1, ABCA7, ACAD10, ACE, ACTR6, ADAMTS9, ADGRL3, ALDH1A2, APOC1, APOE, APOH, ARHGAP21, ARMS2, ASPM, B3GLCT, C1D, C2, C3, C9, CCR2, CD34, CD46, CD63, CETP, CFB, CFH, CFI, CIMIP1, CLIC5, CNN2, COL10A1, COL1A2, COL4A3, COL8A1, CST3, CTRB1, CTRB2, CX3CR1, DAPK3, DDR1, DGKI, DNAJC27, ERCC6, EYS, F13B, FADS1, FADS2, FADS3, FBLN5, FBN2, FGD6, FGF13, FILIP1L, FKBPL, FRK, FSTL5, FUT3, GALNT17, GLI2, GLI3, GLIS3, HGS, HMCN1, HTRA1, ICAM3, IER3, IGFBP7, INHBB, KMT2E, LIPC, LPL, LRATD2, LSM5, MBL2, MBP, MCUB, MFF, MMP9, MSH5, MUC1, MYRIP, NALCN, NECTIN2, NELFE, NMRK2, NOA1, NOTCH4, NPLOC4, NT5DC1, OR7G3, OTOS, PCF11, PCSK6, PDE1C, PELI3, PILRA, PILRB, PLA2G12A, POLR2B, PON1, POSTN, PRDM1, PRLR, RAB30, RAD51B, RASIP1, RDH5, REST, RHBDD1, RNF123, RORB, RREB1, SCPEP1, SKIC2, SLC16A8, SLC44A4, SOD2, SPEF2, SRPK2, SYN3, TDRP, TGFBR1, TIMP3, TLR3, TLR4, TMEM97, TNF, TNFRSF10A, TNXB, TOMM40, TRPC4, TRPM3, TSPAN10, TYR, VEGFA, VLDLR, VTN, WTAP, ZCWPW1, ZNF341, ZNF700

Column: 41514_2019_39_MOESM6_ESM.xlsx-Sheet1-Supplementary_Data_5_Integrative_analysis_of_the_SBGN_model_and_the_PPI_network; 41514_2019_39_MOESM6_ESM.xlsx-Sheet1-Unnamed_16
Caption: Supplementary Data 5
Genes (2049): A2M, ABCA1, ABCA2, ABCC8, ABCC9, ABI2, ABL1, ACACA, ACAD10, ACADVL, ACAN, ACE, ACIN1, ACLY, ACO2, ACP1, ACP2, ACP5, ACP6, ACP7, ACSF2, ACSS1, ACTB, ACTG1, ACTMAP, ACTN4, ACTR6, ACVR1, ADAM10, ADAM17, ADAMTS1, ADAMTS18, ADAMTS9, ADAMTSL1, ADAMTSL4, ADD1, ADGRL3, ADH5, ADHFE1, ADORA1, ADORA2A, ADORA2B, ADORA3, ADPRH, ADTRP, AFDN, AGER, AGT, AGTR1, AGTRAP, AHCYL1, AK2, AK3, AKAP1, AKAP13, AKR7L, AKT1, AKT2, ALB, ALDH1A1, ALDH1A2, ALDH1A3, ALDH2, ALDOA, ALKBH3, ALPL, AMMECR1L, AMPH, ANGPTL4, ANK3, ANKFY1, ANKH, ANKRD35, ANKRD46, ANKRD49, ANKS1A, ANXA5, AOX1, AP1M1, APAF1, APC, APEX1, APLP2, APOA1, APOA2, APOA4, APOB, APOBEC3C, APOC1, APOC2, APOC3, APOC4, APOD, APOE, APOF, APOH, APOL1, APOL2, APOL6, APOM, APP, APPL1, APTX, AQP3, ARAP1, ARAP3, ARF1, ARF3, ARF4, ARF5, ARF6, ARFGAP1, ARFGEF3, ARFIP2, ARG1, ARGLU1, ARHGAP12, ARHGAP21, ARK2N, ARL13B, ARL6IP1, ARL6IP4, ARMC5, ARMC8, ARMS2, ARNT2, ARPC1B, ARSG, ASCC2, ASL, ATF4, ATF5, ATG10, ATG12, ATG13, ATG16L1, ATG3, ATG5, ATG7, ATN1, ATP1A1, ATP2A2, ATP5F1A, ATP5F1B, ATP5F1C, ATP5F1D, ATP5F1E, ATP5MC1, ATP5MC2, ATP5MC3, ATP5ME, ATP5MF, ATP5MG, ATP5MGL, ATP5MJ, ATP5PB, ATP5PD, ATP5PF, ATP5PO, ATP6AP1, ATP6AP2, ATP6V0A1, ATP6V0A2, ATP6V0A4, ATP6V0B, ATP6V0C, ATP6V0D1, ATP6V0D2, ATP6V0E1, ATP6V0E2, ATP6V1A, ATP6V1B1, ATP6V1B2, ATP6V1C1, ATP6V1C2, ATP6V1D, ATP6V1E1, ATP6V1E2, ATP6V1F, ATP6V1G1, ATP6V1G2, ATP6V1G3, ATP6V1H, ATXN1, ATXN10, ATXN1L, ATXN3, AURKA, B3GLCT, BAD, BAG2, BAG3, BAG4, BAG5, BAIAP2, BAK1, BAMBI, BANP, BAX, BAZ1A, BCAN, BCAS2, BCL10, BCL2, BCL2L1, BCL2L11, BCL2L13, BCL2L2, BCL9L, BCLAF1, BDKRB2, BDNF, BECN1, BEGAIN, BGN, BHLHE40, BID, BMF, BMPR2, BNIP3, BNIP3L, BOK, BPGM, BRCA1, BRD3, BRICD5, BSG, BTF3, BTK, BTNL9, BTRC, BUD13, C11orf68, C1D, C1QA, C1QB, C1QC, C1R, C1S, C1orf216, C1orf35, C1orf56, C2, C22orf39, C3, C4A, C4B, C4BPA, C4orf46, C5, C6, C7, C8A, C8B, C8G, C9, C9orf72, CACNA1A, CACNB3, CACNG2, CACTIN, CADPS2, CALCOCO1, CALCOCO2, CALM1, CALM2, CALM3, CAMKK2, CAMLG, CAMP, CAMSAP1, CAND1, CAPN1, CAPN2, CARD11, CARHSP1, CASK, CASP1, CASP2, CASP3, CASP7, CASP8, CASP9, CAT, CBS, CBX1, CBX5, CCDC107, CCDC28A, CCDC57, CCDC86, CCDC88B, CCDC97, CCL11, CCL17, CCL2, CCL21, CCL3, CCL5, CCM2, CCN2, CCN4, CCNB1, CCND1, CCNH, CCNT1, CCR2, CD14, CD226, CD247, CD34, CD36, CD44, CD46, CD53, CD55, CD59, CD63, CD74, CD79A, CDC37, CDC42, CDC42EP4, CDH1, CDK1, CDK11A, CDK12, CDK13, CDK2, CDK5, CDK7, CDK8, CDK9, CDKL5, CDKN1A, CDKN1B, CDYL, CEBPB, CEP126, CEP170, CEP57L1, CETP, CFAP68, CFB, CFD, CFH, CFI, CFP, CHCHD2, CHCHD4, CHD1L, CHD2, CHEK2, CHERP, CHMP3, CHTOP, CHUK, CIB1, CIDEB, CISD2, CKS2, CLASP1, CLASRP, CLCN7, CLCNKA, CLDN19, CLDN7, CLEC10A, CLEC3B, CLIC5, CLK1, CLK2, CLK3, CLOCK, CLPB, CLPP, CLSTN3, CLTC, CLU, COA1, COA3, COA4, COA5, COA6, COA7, COL10A1, COL18A1, COL1A1, COL1A2, COL3A1, COL4A1, COL4A2, COL4A3, COL4A4, COL4A5, COL4A6, COL5A1, COL5A2, COL5A3, COL6A1, COL6A2, COL6A3, COL6A5, COL6A6, COL8A1, COL8A2, COL9A1, COL9A2, COL9A3, COPS5, COPS6, COX10, COX11, COX14, COX15, COX16, COX17, COX18, COX19, COX20, COX4I1, COX4I2, COX5A, COX5B, COX6A1, COX6A2, COX6B1, COX6B2, COX6C, COX7A1, COX7A2, COX7A2L, COX7B, COX7B2, COX7C, COX8A, COX8C, CPLANE1, CPLX4, CPSF7, CR1, CRADD, CREB1, CREB3L1, CREBBP, CREM, CRKL, CRMP1, CRTC1, CRYAB, CS, CSNK1A1, CSNK2A1, CSNK2A2, CSNK2B, CSPG4, CST3, CSTB, CSTF2, CSTF2T, CTDP1, CTDSP1, CTDSPL, CTNNA1, CTNNB1, CTNNBL1, CTNND1, CTRB1, CTSA, CTSB, CTSC, CTSD, CTSF, CTTNBP2NL, CUL1, CUL3, CUL4A, CX3CL1, CX3CR1, CXCL2, CXCL5, CXCL6, CYB5R3, CYBA, CYBB, CYBRD1, CYCS, CYP11A1, CYP27A1, CYP2C8, CYP46A1, CYP4F12, CYP4F3, CYSRT1, D2HGDH, DAB1, DAP3, DAPK3, DAXX, DAZAP2, DBF4B, DBNL, DCAF10, DCD, DCN, DCTN2, DDB1, DDIT3, DDIT4, DDIT4L, DDR1, DDX21, DDX39B, DDX3X, DDX46, DDX50, DDX6, DECR1, DEPDC5, DEPTOR, DGCR6, DGKI, DHCR7, DHX8, DIABLO, DICER1, DIDO1, DIS3, DIS3L, DIS3L2, DLD, DLG2, DLG3, DLG4, DLST, DMAC2, DMAC2L, DNAAF19, DNAH9, DNAJB9, DNAJC27, DNAJC8, DNM1L, DNPH1, DOCK3, DRAP1, DRG1, DUOX1, DUOX2, DUS2, DVL2, EBP, ECSIT, ECT2, EED, EEF1D, EFCAB12, EFEMP1, EFEMP2, EGF, EGFL7, EGFR, EGLN2, EHMT2, EIF1AY, EIF2A, EIF3A, EIF3F, EIF3I, EIF4B, EIF4G1, EIF5A2, ELAVL1, ELAVL3, ELN, ELOC, ELP6, EMD, EMILIN1, EMILIN2, ENG, ENO1, ENOX2, ENSA, EP300, EPAS1, EPB41L1, EPB41L4A, EPB41L4B, EPM2A, EPN2, EPO, EPS15, ERBB3, ERBIN, ERC1, ERCC3, ERCC5, ERCC6, ERCC8, ERGIC3, ERN1, ESR1, ESRRA, ESRRG, ETV7, EVI5L, EWSR1, EXOC7, EXOC8, EXOSC1, EXOSC10, EXOSC2, EXOSC3, EXOSC4, EXOSC5, EXOSC6, EXOSC7, EXOSC8, EXOSC9, EZR, F10, F2, FABP1, FABP12, FABP2, FABP3, FABP4, FABP5, FABP6, FABP7, FABP9, FADD, FADS1, FADS2, FAM43A, FAM76B, FARSA, FBLN1, FBLN2, FBLN5, FBLN7, FBN1, FBN2, FBXL12, FBXO24, FBXO25, FBXO34, FBXO7, FBXW11, FBXW7, FCAMR, FCAR, FCER1A, FCER1G, FCER2, FCF1, FCGBP, FCGR1A, FCGR2A, FCGR2B, FCGR2C, FCGR3A, FCGR3B, FCGRT, FCHO1, FGA, FGF1, FGF12, FGF13, FGF2, FGFR3, FGFR4, FH, FHL2, FILIP1L, FIP1L1, FIS1, FKBP1A, FKBP7, FKBPL, FLRT3, FLT1, FMNL1, FMOD, FN1, FNDC9, FNTA, FOXA2, FOXN3, FRS3, FSCN1, FURIN, FUT3, FXR2, FXYD7, FYN, G6PC1, G6PD, GABARAP, GABARAPL1, GABARAPL2, GABPA, GALM, GALNT12, GALNT13, GALNT4, GAPDH, GAS2, GBF1, GC, GCC2, GCDH, GCK, GCLM, GDNF, GEM, GFAP, GFRA1, GGA2, GGA3, GGCX, GGT1, GHR, GHRL, GKAP1, GLI2, GLI3, GLIS3, GLRX3, GLUD1, GLYR1, GNGT2, GOPC, GPC1, GPI, GPIHBP1, GPR37L1, GPS2, GPX1, GPX4, GPX8, GRB10, GRB14, GRB2, GSE1, GSK3A, GSK3B, GSN, GSR, GSS, GSTP1, GTF2B, GTF2E1, GTF2F2, GTPBP4, GUSB, GXYLT2, GZMB, GZMK, H2BC12, H3-3A, HAPLN1, HAPLN4, HAX1, HBS1L, HDAC1, HDAC2, HDAC6, HERC3, HEXA, HGS, HIF1A, HIPK2, HIRIP3, HIVEP1, HK1, HK2, HKDC1, HLA-DRA, HLA-DRB5, HMCN1, HMGA1, HMGB1, HMGCR, HMGN2, HMGN3, HMGXB4, HMSD, HNRNPA1, HNRNPA3, HNRNPC, HNRNPD, HNRNPDL, HNRNPK, HOMER3, HP, HPR, HRAS, HSD17B10, HSP90AA1, HSP90AB1, HSPA1L, HSPA4, HSPA8, HSPA9, HSPD1, HSPE1, HSPG2, HTATSF1, HTRA1, HTRA2, ICAM3, IDH1, IDH2, IDH3A, IDH3B, IDH3G, IER3, IFIT3, IFIT5, IFNG, IFNGR1, IFNGR2, IGF1, IGF2, IGFBP5, IGFBP7, IKBKB, IKBKE, IKBKG, IKZF1, IL18, IL18R1, IL1B, IL1R1, IL1R2, IL2RB, IL4, IL4R, IL6, ILKAP, IMPDH1, IMPG1, IMPG2, INCA1, ING5, INHA, INHBB, INS, INSR, INSRR, INTS4, IQSEC1, IRAK1, IRAK4, IRF1, IRF2, IRF3, IRF4, IRF5, IRF6, IRF7, IRF8, IRF9, IRS1, IRS2, ISLR, ITCH, ITGA1, ITGA10, ITGA11, ITGA2, ITGA3, ITGA4, ITGA6, ITGA7, ITGA8, ITGA9, ITGAL, ITGAM, ITGAX, ITGB1, ITGB2, JAG1, JAK1, JAK2, JAKMIP2, JMJD1C, JUN, KANK2, KASH5, KAT2A, KCNIP4, KCNJ11, KCNJ8, KCNN2, KDM1A, KDR, KEAP1, KHDRBS1, KIF5B, KLHL12, KLHL20, KMT2E, KPNB1, KRABD5, KRT15, KRT18, KRT19, KRT40, L2HGDH, LAMA1, LAMA2, LAMA3, LAMA4, LAMA5, LAMB1, LAMB2, LAMB3, LAMB4, LAMC1, LAMC2, LAMC3, LAMTOR5, LBR, LCA5, LCAT, LCK, LCOR, LDB2, LDHA, LDHAL6A, LDHAL6B, LDHB, LDHC, LDHD, LDLR, LDOC1, LETMD1, LGALS3, LIG4, LIME1, LIMK1, LIMK2, LIMS1, LIPC, LITAF, LMNA, LMNB1, LNPEP, LNX1, LNX2, LONP1, LOX, LOXL1, LOXL4, LPL, LRATD2, LRP1, LRP12, LRP2, LRP8, LRPAP1, LRRC25, LRRC34, LRRC59, LRRK2, LRRN4CL, LSM3, LSM5, LSM6, LSM7, LTBP1, LTBP2, LUC7L, LUC7L2, LUC7L3, LUM, LURAP1, LY96, LYN, LYRM4, LYST, LYVE1, LZTR1, MAB21L2, MACF1, MACO1, MAF, MAIP1, MAML1, MAP1LC3A, MAP1LC3B, MAP1LC3C, MAP1S, MAP2K3, MAP2K4, MAP2K6, MAP2K7, MAP3K1, MAP3K10, MAP3K20, MAP3K3, MAP3K5, MAP3K7, MAP4, MAP7, MAP7D1, MAPK1, MAPK10, MAPK11, MAPK12, MAPK13, MAPK14, MAPK1IP1L, MAPK3, MAPK6, MAPK7, MAPK8, MAPK8IP2, MAPK8IP3, MAPK9, MAPKAPK3, MAPKAPK5, MAPRE1, MAPT, MARCHF5, MARK2, MARK4, MAS1, MAST1, MAST2, MAT2A, MATN2, MATR3, MBP, MCL1, MCOLN3, MCUB, MCUR1, MDC1, MDFI, MDH2, MDK, MDM2, MED12, MED25, MED7, MEF2C, MEF2D, MEOX2, MERTK, MESD, MEST, METTL27, MFF, MFN1, MFN2, MGAT5B, MIB2, MID1IP1, MIF4GD, MIOS, MIPOL1, MKNK1, MLST8, MMP1, MMP14, MMP15, MMP17, MMP19, MMP2, MMP24, MMP25, MMP28, MMP3, MMP8, MMP9, MNAT1, MORF4L1, MORF4L2, MPC1, MPC1L, MPC2, MPI, MPLKIP, MPP3, MRFAP1L1, MRM3, MRPS6, MSH5, MSN, MSR1, MSRB1, MT-CO1, MT-CO2, MT-CO3, MT-ND1, MT-ND2, MT-ND3, MT-ND4, MT-ND4L, MT-ND5, MT-ND6, MTCH2, MTCL1, MTERF3, MTF1, MTHFD1L, MTIF3, MTOR, MTUS2, MTX1, MUC1, MUL1, MVP, MYCBP2, MYD88, MYH9, MYL12B, MYLIP, MYO1E, MYOC, MYRIP, MZT2B, NAALADL2, NADK, NADSYN1, NAGK, NALCN, NAMPT, NBR1, NCBP3, NCF1, NCF2, NCF4, NCK2, NCOA1, NCOA5, NCOA6, NCOR1, NCOR2, NDC80, NDRG1, NDUFA10, NDUFA9, NDUFAF1, NDUFAF2, NDUFS8, NECTIN1, NECTIN3, NEDD4, NEDD4L, NEDD8, NEFM, NEK1, NELFA, NELFB, NELFCD, NELFE, NEMP1, NF2, NFAT5, NFATC1, NFATC2, NFATC2IP, NFATC3, NFATC4, NFE2L2, NFKB1, NFKB2, NFKBIA, NFKBIB, NFKBID, NFKBIE, NFKBIL1, NFKBIZ, NFU1, NGDN, NGF, NGLY1, NID1, NID2, NINJ2, NKAP, NLRC4, NLRP1, NLRP3, NME1, NMI, NMRK1, NMRK2, NMT1, NNT, NOA1, NOL12, NOLC1, NOP16, NOP53, NOS1AP, NOS2, NOS3, NOTCH1, NOTCH2, NOTCH3, NOTCH4, NOX1, NOX3, NOX4, NOX5, NPAS2, NPLOC4, NPM2, NPRL2, NPRL3, NQO1, NR1D1, NR1H2, NR3C1, NR4A2, NRF1, NRIP1, NRP1, NRP2, NSD1, NSMCE4A, NSRP1, NTAQ1, NTF3, NTHL1, NTRK1, NTRK2, NTRK3, NUCLEOLIN, NUDT3, NUFIP2, NUP50, NUP54, NUP62, NUP85, NXF1, NXPH1, NXT2, OBI1, OCEL1, OGDH, OGN, OMA1, OPA1, OPTN, OSBP, OSBPL5, OTUB1, P2RX1, P2RX2, P2RX3, P2RX4, P2RX5, P2RX6, P2RX7, P2RY1, P2RY10, P2RY11, P2RY12, P2RY13, P2RY14, P2RY2, P2RY6, P4HA3, PAAF1, PABPC4, PAK1, PAK4, PALB2, PALLD, PANX1, PARK7, PARL, PARP1, PAWR, PAXIP1, PC, PCBD2, PCBP1, PCF11, PCMT1, PCOLCE, PCSK6, PDCD1LG2, PDCD4, PDCL3, PDE7B, PDGFA, PDGFB, PDGFC, PDGFD, PDHA1, PDHA2, PDHB, PDHX, PDK1, PDK2, PDK3, PDK4, PDP1, PDP2, PDPR, PEDS1, PEF1, PELI1, PELI3, PELP1, PF4V1, PFKFB3, PFKL, PFKM, PGAM4, PGAM5, PGD, PGF, PGK1, PGLS, PGM1, PHF6, PHLDB1, PHLPP1, PIAS1, PIAS2, PIK3R1, PIK3R3, PILRA, PILRB, PIN1, PINK1, PIP4K2A, PIP4K2B, PIP4K2C, PIP5K1A, PIP5K1B, PIP5K1C, PITX1, PKD1L2, PKLR, PKM, PKN1, PLA2G12A, PLAUR, PLD3, PLEKHA5, PLEKHA6, PLEKHF2, PLEKHO1, PLG, PLK1, PLK3, PLP1, PLTP, PLXNA1, PMEPA1, PMPCA, PMPCB, PNISR, PNMA8B, PNN, PNRC1, POGZ, POLB, POLDIP3, POLR2A, POLR2B, POLR2C, POLR2D, POLR2E, POLR2G, POLR2H, POLR2I, POLR2J, POLR2K, POLR2L, POLRMT, POMC, PON1, POSTN, POU2F1, POU4F2, POU6F2, PPARA, PPARG, PPARGC1A, PPBP, PPHLN1, PPIA, PPIL1, PPP1R13L, PPP1R15A, PPP1R16A, PPP1R7, PPP2R2A, PPP2R5B, PPP2R5C, PPP3CA, PPP3CB, PPP3CC, PPP3R1, PPP3R2, PPP5C, PRAM1, PRDM1, PRDX1, PRDX2, PRDX4, PRDX5, PRDX6, PRELP, PRKAA1, PRKAA2, PRKACA, PRKACB, PRKACG, PRKAR1A, PRKAR1B, PRKAR2A, PRKAR2B, PRKCA, PRKCB, PRKCD, PRKCG, PRKCI, PRKCZ, PRKDC, PRKN, PRL, PRLR, PRMT5, PRNP, PRP4K, PRPF38A, PRPF38B, PRPF8, PRRC2A, PRRC2B, PRRC2C, PRRG4, PSEN1, PSG11, PSG9, PSMA3, PSMC4, PSMC5, PSMD13, PTBP1, PTCD3, PTEN, PTGS2, PTK2, PTK6, PTMA, PTPN1, PTPN4, PTPN6, PTPRC, PTX3, PUM1, PVR, RAB1A, RAB27A, RAB30, RABEP1, RAC1, RAC2, RAD21, RAD51B, RADIL, RAF1, RANBP9, RAP1A, RAP2A, RASGRF1, RASIP1, RB1, RB1CC1, RBBP8, RBCK1, RBM15, RBM15B, RBM19, RBM23, RBM39, RBM8A, RBMX, RBP1, RBPMS, RC3H1, RCC1, RCC1L, RCC2, RCCD1, RCOR1, RDH5, RDX, REEP1, REL, RELA, RELN, REST, RET, RGS2, RGS20, RHBDD1, RHBDD2, RHCG, RHEB, RHO, RHOA, RHOBTB3, RHOT1, RHOT2, RHOXF1, RIGI, RIPK1, RIPK2, RIPK3, RIT1, RIT2, RLBP1, RNF11, RNF115, RNF123, RNF170, RNF19B, RNF216, RNF32, RNF4, RNPS1, RORB, RORC, RPA2, RPAIN, RPE65, RPL13, RPL13A, RPL18A, RPL22, RPL34, RPL37, RPL39L, RPL4, RPL41, RPLP2, RPS15, RPS26, RPS3A, RPS6, RPS6KA5, RPS6KB1, RPTOR, RRM2B, RRP1, RRP1B, RSAD2, RSL1D1, RSRC1, RSRC2, RSRP1, RSU1, RTF1, RWDD2B, RXFP1, RXRA, RXRB, RXRG, S100A12, S100A4, S100B, SAA1, SAA2, SAA4, SAFB, SAMM50, SAR1A, SART1, SBK1, SCAF1, SCARB2, SCN2A, SCN5A, SCN8A, SCNM1, SCO1, SCO2, SCRN1, SDC1, SDCBP, SDHA, SDHAF1, SDHAF2, SDHAF3, SDHAF4, SDHB, SDHC, SDHD, SDK2, SDR42E1, SEC11C, SEC13, SEC16B, SEC22A, SEC23B, SEH1L, SELENOS, SELL, SEMA3A, SENP2, SENP5, SERPINE1, SERPINF1, SERPING1, SERTAD1, SESN1, SESN2, SESN3, SF3B3, SFN, SFTPC, SGCB, SGPL1, SGTA, SGTB, SHC1, SIAH1, SIPA1L3, SIRPA, SIRPB1, SIRT1, SIRT2, SIRT3, SIRT5, SIX1, SKI, SKIC2, SLAIN2, SLC13A2, SLC13A4, SLC14A1, SLC16A1, SLC16A3, SLC16A8, SLC17A6, SLC1A1, SLC25A1, SLC25A10, SLC25A12, SLC25A14, SLC25A23, SLC25A27, SLC25A4, SLC25A5, SLC25A6, SLC2A1, SLC2A3, SLC30A4, SLC35A2, SLC35H1, SLC38A9, SLC41A2, SLC75A1, SLC7A11, SLC8B1, SLFN5, SLTM, SMAD2, SMAD3, SMAD4, SMAD5, SMAD7, SMARCD1, SMCHD1, SMCO4, SMIM1, SMTN, SNAPIN, SNCA, SNIP1, SNRNP27, SNRNP35, SNRNP40, SNRNP70, SNRPB, SNRPE, SNRPF, SNTA1, SNTB1, SNTB2, SNTG1, SNURF, SNX1, SNX17, SNX5, SNX7, SOCS1, SOCS3, SOD1, SOD2, SON, SORBS1, SORT1, SP1, SP4, SPARC, SPEF2, SPEN, SPG21, SPINT1, SPMIP6, SPOP, SPRY4, SQSTM1, SRC, SREBF1, SREK1, SRF, SRI, SRPK1, SRPK2, SRRM1, SRRM2, SRSF1, SRSF11, SRSF12, SRSF2, SRSF3, SRSF5, SRSF6, SRSF7, SRSF8, SRSF9, SRXN1, ST13, STAC, STAC2, STAC3, STAM, STAM2, STAT1, STAT3, STAT5A, STK11, STK3, STK39, STOM, STON1, STRA6, STX1A, STXBP1, SUB1, SUCLA2, SUCLG1, SUCLG2, SUFU, SUMO1, SUN2, SUOX, SUPT16H, SURF1, SURF2, SURF4, SURF6, SYK, SYN3, TAB1, TADA2A, TAGLN2, TAT, TAX1BP1, TBK1, TBP, TBPL1, TCEA1, TCEANC2, TCOF1, TCP10L, TDP2, TENT5A, TF, TFAM, TFB1M, TFB2M, TFCP2, TFEB, TFR2, TFRC, TGFA, TGFB1, TGFB2, TGFBR1, TGFBR2, TGM2, THBS1, THRA, THRB, TICAM2, TIMM17A, TIMM17B, TIMM22, TIMM23, TIMM29, TIMMDC1, TIMP1, TIMP2, TIMP3, TIMP4, TIPE2, TIRAP, TJP2, TLE1, TLE2, TLE4, TLE5, TLK1, TLR2, TLR3, TLR4, TM4SF1, TMBIM6, TMCC2, TMED7, TMEM106C, TMEM14B, TMEM256, TMEM37, TMEM79, TMEM97, TMPO, TMSB10, TMX2, TNC, TNF, TNFAIP3, TNFRSF10A, TNFRSF10C, TNFRSF12A, TNFRSF1A, TNFRSF1B, TNFSF10, TNIP2, TNN, TNR, TNS3, TNXB, TOGARAM1, TOLLIP, TOM1L1, TOMM20, TOMM22, TOMM40, TOMM70, TOP1, TP53, TPD52, TPI1, TPPP, TPRN, TRA2A, TRA2B, TRADD, TRAF1, TRAF2, TRAF6, TRAK1, TRAP1, TRAPPC2L, TREM2, TRIB3, TRIL, TRIM17, TRIM27, TRIM35, TRIM41, TRIP12, TRIP6, TRPM3, TRPM7, TSC1, TSC2, TSC22D1, TSC22D2, TSG101, TSNAX, TSPO, TSSK2, TTR, TUBA1B, TUBB, TUBB2A, TXN, TXNIP, TXNRD1, TXNRD2, TYR, TYRO3, TYROBP, U2AF1, U2AF2, UBA1, UBAC1, UBB, UBC, UBE2E2, UBE2I, UBE2N, UBE2V1, UBE2W, UBE2Z, UBE4B, UBQLN1, UBQLN2, UBQLN4, UBR4, UCHL1, UCK1, UCP2, UCP3, UFD1, UGP2, ULK1, ULK2, ULK3, ULK4, UMPS, UNC119, UPF3B, UQCC1, UQCC2, UQCC3, UQCR10, UQCR11, UQCRB, UQCRC1, UQCRC2, UQCRFS1, UQCRH, UQCRHL, UQCRQ, UROD, USHBP1, USP36, USP39, USP4, USP53, VAC14, VAMP3, VAV1, VAV2, VCAN, VCP, VDAC1, VDAC2, VDAC3, VEGFA, VEGFB, VHL, VIM, VKORC1, VLDLR, VMP1, VPS11, VPS13C, VPS18, VPS26A, VPS26B, VPS35, VPS37C, VPS52, VRK1, VSIG4, VSIR, VSNL1, VSTM2L, VTN, WDR1, WDR24, WDR5, WDR59, WDR70, WTAP, WWOX, XIAP, XPA, XPC, XPO1, XRCC3, XRCC5, XRCC6, XRN1, YBX3, YME1L1, YOD1, YPEL2, YPEL3, YRDC, YTHDC1, YTHDC2, YWHAB, YWHAE, YWHAG, YWHAH, YWHAQ, YWHAZ, YY1, ZBTB16, ZC3H13, ZC3H18, ZCCHC12, ZCCHC17, ZCWPW1, ZDHHC17, ZDHHC5, ZFC3H1, ZFHX4, ZFP36, ZFP91, ZGPAT, ZIC1, ZIC2, ZIC3, ZMAT4, ZMYM4, ZNF140, ZNF177, ZNF234, ZNF24, ZNF302, ZNF341, ZNF441, ZNF529, ZNF558, ZNF587, ZNF592, ZNF593, ZNF616, ZNF655, ZNF774, ZNHIT1, ZRANB2, ZRSR2, ZSCAN1, ZSCAN12, ZSCAN9

Column: 41514_2019_39_MOESM5_ESM.xlsx-Interaction_and_homeostasis-Unnamed_4
Caption: Supplementary Data 4
Genes (1225): A2M, ABI2, ABL1, ACACA, ACIN1, ACLY, ACSF2, ACTB, ACTG1, ACTMAP, ACTN4, ACVR1, ADAM17, ADAMTS1, ADAMTS18, ADAMTSL1, ADAMTSL4, ADH5, ADHFE1, ADPRH, ADTRP, AFDN, AGT, AGTRAP, AHCYL1, AK2, AK3, AKAP13, AKR7L, ALDOA, ALKBH3, ALPL, AMMECR1L, AMPH, ANGPTL4, ANK3, ANKFY1, ANKH, ANKRD35, ANKRD46, ANKRD49, ANKS1A, ANXA5, AOX1, AP1M1, APC, APEX1, APLP2, APOBEC3C, APOD, APOE, APOL2, APOL6, APP, APPL1, APTX, AQP3, ARAP1, ARAP3, ARF1, ARFGAP1, ARFGEF3, ARFIP2, ARGLU1, ARHGAP12, ARK2N, ARL13B, ARL6IP1, ARL6IP4, ARMC5, ARMC8, ARNT2, ARPC1B, ARSG, ASCC2, ASL, ATF5, ATN1, ATP1A1, ATP2A2, ATP5MF, ATP5MJ, ATP6AP2, ATXN1, ATXN10, ATXN1L, AURKA, BAG3, BAG4, BAIAP2, BAMBI, BANP, BAZ1A, BCAS2, BCL10, BCL2L13, BCL2L2, BCL9L, BCLAF1, BDKRB2, BEGAIN, BGN, BHLHE40, BMPR2, BOK, BRCA1, BRD3, BRICD5, BSG, BTF3, BTK, BTNL9, BTRC, BUD13, C11orf68, C1orf216, C1orf35, C22orf39, C3, C4A, C4B, C4orf46, C9orf72, CACNA1A, CACNB3, CACNG2, CACTIN, CADPS2, CALCOCO1, CALCOCO2, CALM1, CALM2, CALM3, CAMLG, CAMSAP1, CAND1, CARD11, CARHSP1, CASK, CASP8, CBS, CBX1, CBX5, CCDC107, CCDC28A, CCDC57, CCDC86, CCDC88B, CCDC97, CCM2, CCN2, CCND1, CCNH, CCNT1, CD226, CD247, CD36, CD44, CD46, CD53, CD55, CD59, CD74, CD79A, CDC37, CDC42EP4, CDK1, CDK11A, CDK12, CDK13, CDK5, CDK7, CDK8, CDK9, CDKL5, CDKN1A, CDKN1B, CDYL, CEBPB, CEP126, CEP170, CEP57L1, CFAP68, CFB, CFD, CFH, CFI, CFP, CHD1L, CHD2, CHEK2, CHERP, CHMP3, CHTOP, CHUK, CIB1, CIDEB, CISD2, CKS2, CLASP1, CLASP2, CLASRP, CLCNKA, CLDN19, CLDN7, CLEC10A, CLEC3B, CLK1, CLK2, CLK3, CLOCK, CLSTN3, CLTC, CLU, COL10A1, COL1A1, COL4A2, COL4A4, COL4A5, COL8A1, COL8A2, COL9A1, COL9A2, COL9A3, COPS5, COPS6, CPLANE1, CPLX4, CPSF7, CR1, CRADD, CREB1, CREB3L1, CREBBP, CREM, CRKL, CRMP1, CRTC1, CRYAB, CSNK1A1, CSNK2A1, CSNK2A2, CSNK2B, CST3, CSTB, CSTF2, CSTF2T, CTDP1, CTDSP1, CTDSPL, CTNNA1, CTNNB1, CTNNBL1, CTNND1, CTSB, CTTNBP2NL, CX3CL1, CXCL5, CXCL6, CYB5R3, CYP2C8, CYP4F12, CYSRT1, DAB1, DAP3, DAPK3, DAZAP2, DBF4B, DCAF10, DCN, DCTN2, DDIT4L, DDX21, DDX39B, DDX3X, DDX46, DDX50, DDX6, DECR1, DGCR6, DHCR7, DHX8, DIDO1, DLG2, DLG3, DLG4, DNAAF19, DNAH9, DNAJB9, DNAJC8, DNM1L, DNPH1, DOCK3, DRAP1, DRG1, DUS2, DVL2, EBP, ECSIT, ECT2, EED, EEF1D, EFCAB12, EFEMP2, EGF, EGFL7, EGFR, EGLN2, EHMT2, EIF1AY, EIF3A, EIF3F, EIF3I, EIF4B, EIF4G1, EIF5A2, ELAVL1, ELAVL3, ELN, ELOC, ELP6, EMD, EMILIN2, ENG, ENOX2, ENSA, EP300, EPB41L1, EPB41L4A, EPB41L4B, EPM2A, EPN2, EPS15, ERBB3, ERBIN, ERC1, ERCC3, ERCC5, ERCC8, ERGIC3, ERN1, ESR1, ESRRG, ETV7, EVI5L, EWSR1, EXOC7, EXOC8, EXOSC10, EXOSC4, EXOSC5, EZR, FADD, FAM43A, FAM76B, FARSA, FBLN1, FBLN2, FBLN5, FBN1, FBN2, FBXL12, FBXO24, FBXO25, FBXO34, FBXW11, FCHO1, FGF12, FGF2, FGFR3, FGFR4, FHL2, FIP1L1, FKBP1A, FKBP7, FLRT3, FLT1, FMNL1, FN1, FNDC9, FNTA, FOXN3, FRS3, FSCN1, FXR2, FXYD7, FYN, GABARAP, GABARAPL1, GABARAPL2, GALNT12, GALNT13, GALNT4, GBF1, GCC2, GCDH, GEM, GFAP, GGA2, GGA3, GGCX, GHR, GKAP1, GLRX3, GLUD1, GLYR1, GNGT2, GOPC, GPC1, GPR37L1, GPS2, GPX8, GRB10, GRB14, GRB2, GSE1, GSK3A, GSK3B, GTF2B, GTF2E1, GTF2F1, GTF2F2, GTPBP4, GXYLT2, GZMK, H2BC12, H3-3A, HBS1L, HDAC1, HDAC2, HERC3, HIPK2, HIRIP3, HIVEP1, HLA-DRA, HLA-DRB5, HMCN1, HMGA1, HMGN2, HMGN3, HMGXB4, HMSD, HNRNPA1, HNRNPA3, HNRNPC, HNRNPD, HNRNPDL, HNRNPK, HOMER3, HP, HRAS, HSD17B10, HSP90AA1, HSP90AB1, HSPA4, HSPA8, HTATSF1, HTRA1, HTRA2, IFIT3, IFIT5, IFNGR2, IGF1, IGF2, IGFBP5, IGFBP7, IKBKE, IKBKG, IKZF1, IL2RB, IL4R, ILKAP, IMPDH1, INCA1, ING5, INS, INTS4, IQSEC1, IRAK4, IRS1, IRS2, ISLR, ITCH, ITGA2, ITGAL, ITGAM, ITGAX, ITGB2, JAG1, JAKMIP2, JMJD1C, KANK2, KASH5, KCNIP4, KCNN2, KDM1A, KDR, KHDRBS1, KLHL12, KLHL20, KRABD5, KRT15, KRT18, KRT19, KRT40, LAMC3, LAMTOR5, LBR, LCA5, LCAT, LCK, LCOR, LDB2, LDLR, LDOC1, LETMD1, LIG4, LIME1, LIMK1, LIMK2, LIMS1, LITAF, LMNA, LMNB1, LNX1, LNX2, LONP1, LOXL1, LOXL4, LPL, LRP1, LRP12, LRP2, LRP8, LRPAP1, LRRC25, LRRC34, LRRC59, LRRK2, LRRN4CL, LSM3, LSM6, LSM7, LTBP1, LTBP2, LUC7L, LUC7L2, LUC7L3, LURAP1, LY96, LYN, LYRM4, LYST, LYVE1, LZTR1, MAB21L2, MACF1, MACO1, MAIP1, MAML1, MAP1LC3B, MAP1LC3C, MAP1S, MAP2K6, MAP3K1, MAP3K10, MAP3K20, MAP3K3, MAP3K5, MAP3K7, MAP4, MAP7, MAP7D1, MAPK1, MAPK11, MAPK12, MAPK13, MAPK14, MAPK1IP1L, MAPK3, MAPK6, MAPK8IP2, MAPKAPK3, MAPKAPK5, MAPRE1, MAPT, MARK4, MAST1, MAST2, MAT2A, MATN2, MATR3, MCOLN3, MDC1, MDFI, MDK, MDM2, MED12, MED25, MED7, MEOX2, MESD, MEST, METTL27, MFF, MGAT5B, MIB2, MID1IP1, MIF4GD, MIPOL1, MKNK1, MMP2, MMP9, MNAT1, MORF4L1, MORF4L2, MPC2, MPLKIP, MPP3, MRFAP1L1, MRM3, MRPS6, MSN, MTCH2, MTCL1, MTERF3, MTHFD1L, MTIF3, MTUS2, MTX1, MUC1, MVP, MYCBP2, MYD88, MYH9, MYL12B, MYLIP, MYO1E, MYOC, MZT2B, NAALADL2, NADK, NADSYN1, NAGK, NCBP3, NCK2, NCOA1, NCOA5, NCOA6, NCOR1, NCOR2, NDC80, NDUFAF1, NDUFAF2, NECTIN1, NECTIN2, NECTIN3, NEDD4, NEDD4L, NEDD8, NEFM, NELFA, NELFB, NELFCD, NELFE, NEMP1, NF2, NFKB1, NFKBIA, NFU1, NGDN, NGLY1, NINJ2, NKAP, NME1, NMI, NOL12, NOLC1, NOP16, NOP53, NOS1AP, NOS3, NOTCH2, NPAS2, NPM2, NR1D1, NRF1, NRIP1, NRP1, NRP2, NSD1, NSMCE4A, NSRP1, NTAQ1, NTHL1, NUCLEOLIN, NUDT3, NUFIP2, NUP50, NUP54, NUP62, NUP85, NXF1, NXT2, OBI1, OCEL1, OSBPL5, OTUB1, P4HA3, PAAF1, PABPC4, PAK1, PAK4, PALB2, PALLD, PANX1, PARP1, PAWR, PAXIP1, PCBD2, PCBP1, PCF11, PCMT1, PCOLCE, PDCD1LG2, PDCD4, PDCL3, PDE7B, PDGFA, PDGFB, PEDS1, PEF1, PELI1, PELP1, PFKM, PGF, PHF6, PHLDB1, PIAS1, PIAS2, PIK3R1, PIK3R3, PITX1, PKD1L2, PKN1, PLAUR, PLD3, PLEKHA5, PLEKHA6, PLEKHF2, PLEKHO1, PLK1, PLK3, PLP1, PMEPA1, PMPCA, PNISR, PNMA8B, PNN, PNRC1, POGZ, POLB, POLDIP3, POLR2A, POLR2C, POLR2D, POLR2E, POLR2G, POLR2H, POLR2I, POLR2J, POLR2K, POLR2L, POMC, POU2F1, POU4F2, POU6F2, PPARA, PPARG, PPHLN1, PPIA, PPIL1, PPP1R13L, PPP1R16A, PPP1R7, PPP2R2A, PPP2R5B, PPP2R5C, PRAM1, PRDX2, PRDX4, PRKAA1, PRKACA, PRKCA, PRKCB, PRKCD, PRKCI, PRKCZ, PRKDC, PRKN, PRL, PRMT5, PRNP, PRP4K, PRPF38A, PRPF38B, PRPF8, PRRC2A, PRRC2B, PRRC2C, PRRG4, PSEN1, PSMA3, PSMC4, PSMC5, PSMD13, PTBP1, PTCD3, PTK6, PTPN1, PTPN4, PTPN6, PTX3, PVR, RAB1A, RAB27A, RABEP1, RAD21, RADIL, RAF1, RANBP9, RAP1A, RAP2A, RASGRF1, RB1, RBBP8, RBCK1, RBM15, RBM15B, RBM19, RBM23, RBM39, RBM8A, RBMX, RBPMS, RC3H1, RCOR1, REEP1, REL, RELN, RGS2, RGS20, RHBDD2, RHCG, RHEB, RHOBTB3, RHOXF1, RIPK1, RIPK2, RIPK3, RIT1, RIT2, RLBP1, RNF11, RNF115, RNF170, RNF19B, RNF216, RNF32, RNF4, RNPS1, RORC, RPA2, RPAIN, RPL13, RPL13A, RPL18A, RPL22, RPL34, RPL37, RPL39L, RPL4, RPL41, RPLP2, RPS15, RPS26, RPS3A, RPS6, RPS6KA5, RRM2B, RRP1, RRP1B, RSAD2, RSL1D1, RSRC1, RSRC2, RSRP1, RSU1, RTF1, RWDD2B, RXFP1, RXRB, S100A4, SAFB, SAMM50, SAR1A, SART1, SBK1, SCAF1, SCN2A, SCN5A, SCN8A, SCNM1, SCRN1, SDC1, SDCBP, SDHB, SDK2, SDR42E1, SEC11C, SEC16B, SEC22A, SEC23B, SELENOS, SELL, SERPINE1, SERPING1, SERTAD1, SF3B3, SFTPC, SGCB, SGPL1, SGTA, SGTB, SHC1, SIAH1, SIPA1L3, SIRPB1, SIRT2, SIX1, SKI, SLAIN2, SLC13A2, SLC13A4, SLC14A1, SLC17A6, SLC30A4, SLC35A2, SLC35H1, SLC41A2, SLC75A1, SLFN5, SLTM, SMAD2, SMAD3, SMAD4, SMAD5, SMAD7, SMARCD1, SMCHD1, SMCO4, SMIM1, SMTN, SNAPIN, SNIP1, SNRNP27, SNRNP35, SNRNP40, SNRNP70, SNRPB, SNRPE, SNRPF, SNTA1, SNTB1, SNTB2, SNTG1, SNURF, SNX1, SNX17, SNX5, SNX7, SOD2, SON, SORBS1, SORT1, SP1, SP4, SPARC, SPEN, SPG21, SPINT1, SPMIP6, SPOP, SPRY4, SQSTM1, SRC, SREK1, SRF, SRI, SRPK1, SRPK2, SRRM1, SRRM2, SRSF1, SRSF11, SRSF12, SRSF2, SRSF3, SRSF5, SRSF6, SRSF7, SRSF8, SRSF9, SRXN1, ST13, STAM, STAM2, STK3, STK39, STOM, STON1, STX1A, STXBP1, SUB1, SUFU, SUMO1, SUN2, SUOX, SUPT16H, TAB1, TADA2A, TAGLN2, TAX1BP1, TBK1, TBP, TBPL1, TCEA1, TCEANC2, TCOF1, TCP10L, TDP2, TENT5A, TFCP2, TGFB1, TGFB2, TGFBR2, TGM2, THRA, THRB, TICAM2, TIMM29, TIMMDC1, TIMP1, TIPE2, TIRAP, TJP2, TLE1, TLE2, TLE4, TLE5, TLK1, TLR3, TM4SF1, TMBIM6, TMCC2, TMED7, TMEM106C, TMEM14B, TMEM256, TMEM37, TMEM79, TMPO, TMSB10, TMX2, TNFAIP3, TNFRSF10C, TNFRSF12A, TNFRSF1A, TNFRSF1B, TNFSF10, TNIP2, TNS3, TOGARAM1, TOLLIP, TOM1L1, TOMM20, TOMM22, TOP1, TP53, TPD52, TPRN, TRA2A, TRA2B, TRADD, TRAF1, TRAF6, TRAP1, TRAPPC2L, TRIB3, TRIL, TRIM27, TRIM35, TRIM41, TRIP12, TRIP6, TRPM7, TSC22D1, TSC22D2, TSG101, TSNAX, TSPO, TSSK2, TTR, TUBA1B, TUBB, TUBB2A, TXN, TYRO3, U2AF1, U2AF2, UBA1, UBAC1, UBC, UBE2E2, UBE2I, UBE2N, UBE2W, UBE2Z, UBE4B, UBQLN1, UBQLN2, UBQLN4, UBR4, UCK1, UFD1, UGP2, ULK1, UMPS, UNC119, UPF3B, UROD, USHBP1, USP36, USP39, USP4, USP53, VAC14, VAMP3, VAV1, VAV2, VCAN, VCP, VEGFA, VEGFB, VHL, VKORC1, VLDLR, VMP1, VPS35, VPS37C, VPS52, VRK1, VSIG4, VSIR, VSNL1, VSTM2L, VTN, WDR1, WDR5, WDR70, WWOX, XIAP, XPA, XPC, XRCC3, XRCC5, XRN1, YBX3, YOD1, YPEL2, YPEL3, YRDC, YTHDC1, YTHDC2, YWHAB, YWHAG, YWHAQ, YWHAZ, ZBTB16, ZC3H13, ZC3H18, ZCCHC12, ZCCHC17, ZDHHC17, ZDHHC5, ZFC3H1, ZFHX4, ZFP36, ZFP91, ZGPAT, ZIC1, ZIC2, ZIC3, ZMAT4, ZMYM4, ZNF140, ZNF177, ZNF234, ZNF24, ZNF302, ZNF441, ZNF529, ZNF558, ZNF587, ZNF592, ZNF593, ZNF616, ZNF655, ZNF774, ZNHIT1, ZRANB2, ZRSR2, ZSCAN1, ZSCAN12, ZSCAN9
